Paper: PMC5316420
Source: Rummagene, which extracts columns of genes from supplementary tables. Genes are given as human symbols even where the study used another organism, and not in the table's order.

Column: v1.xml-Table_2-Chromatin_modifier
Genes (6): DNMT1, EZH2, SETDB1, SUV39H1, TET2, UHRF1
